Source: Rummagene, which extracts columns of genes from supplementary tables. Genes are given as human symbols even where the study used another organism, and not in the table's order.

Genes (11): MGAT1, TAPBP, HLA-A, ATP6V1G2, TCIRG1, GCNT3, LFNG, PIKFYVE, B3GALNT1, ABCB9, ABCD4
Column: Table1.docx-0-Gene

Genes (58): LCOR, B3GALNT1, ATP6V1G2, ADORA2A, ANKRD29, COL13A1, SYTL3, HEXIM2, CAPN15, MUC4, SPDYE2, LAPTM5, ZNF148, OTUB2, PAIP2B, NPIPB5, FOXK1, DUOX1, SPDYE2B, TFAP4, SPDYE6, ADIRF, PAK4, FBH1, CAPS, PML, EPS8L2, IL12A, INPP5F, CNKSR3, ADAM8, SLC26A11, DNASE1, MPV17L, CRYBG1, NETO1, ZNF567, ZNF18, HHIPL1, MYO18A, ASCC1, RIN3, FGR, PPFIBP2, TBC1D3E, PHACTR1, TANGO2, PTPRU, PRR19, CD109, LYPD3, RNF32, TBC1D3C, GSN, RPUSD1, ZNF782, KAT6B, RELCH
Column: Table1.docx-1-Gene_Name

Paper: PMC10206321
